Paper: PMC11735796
Source: Rummagene, which extracts columns of genes from supplementary tables. Genes are given as human symbols even where the study used another organism, and not in the table's order.

Column: 42003_2024_7432_MOESM2_ESM.pdf-7-Interactor_1
Genes (18): PSMB8, PSMA7, PSMA6, PSMB5, PSMA8, PSMB7, PSMA5, PSMA4, PSMB2, PSMA3, PSMA1, PSMB6, PSMB9, PSMB1, PSMB4, PSMB10, PSMA2, PSMB3

Column: 42003_2024_7432_MOESM2_ESM.pdf-15-This_study_Cancer_1
Genes (7): PSMD3, PSMD6, PSMC5, PSMD2, PSMD11, PSMD13, PSMD14

Column: 42003_2024_7432_MOESM2_ESM.pdf-15-This_study_and
Genes (11): PSMC6, PSMB5, PSMC2, PSMB1, PSMD12, PSMD1, PSMA7, PSMA4, PSMC4, PSMA5, PSMA6
